Paper: PMC11269787
Gene lists read by software from the paper's tables and supplementary files (Rummagene). Names were converted to human gene symbols, whatever the organism studied; row order is not kept.

Column: mmc2.xlsx-Table_S2-Table_S2_Detailed_primers_information_of_18_selected_reference_genes
Genes (16): ARHGAP17 CSDE1 CSTF1 DNAJC11 GAPDH HERPUD2 HMBS HNRNPR HPRT1 LSM14A PBRM1 SERBP1 TBP UBE2Z VPS35 YWHAB

Column: mmc2.xlsx-Table_S5-Unnamed_2
Genes (93): ALKBH1 ANAPC1 ANAPC7 ANGEL2 AP1G1 ATE1 BTRC CAND1 CCNYL1 CDC27 CDC40 CHERP COPG2 CRK CSDE1 CYFIP1 DNAJC11 DNAJC13 DPM1 DPP9 E2F4 EIF4ENIF1 ERCC3 EXT2 FOXJ3 FYTTD1 GAPVD1 GDAP2 GPS1 HEATR6 HERPUD2 HIF1AN HIRA IARS2 INO80 INTS4 INTS8 IPO9 IRF2 IVNS1ABP KAT14 KCTD2 KDM3B KLHL2 KPNA6 LIG3 M6PR MAPK1IP1L MARCHF6 MARK3 MED17 MKLN1 MTA1 MTMR1 MTPAP NAGPA NCOA6 NECAP1 NFYC NR1H3 NRAS OSTF1 PBRM1 PDCD6IP PLA2G7 PLEKHJ1 POLR2B PPP2R2A PSMD5 RANBP3 RBBP5 RPRD1B RSPRY1 SCP2 SETD3 SMG7 SMNDC1 TBC1D9B TERF2 TMCC1 TPM3 TRA2B UBE2Z USP7 VAMP7 VPS35 XRN2 YOD1 YWHAB ZBTB24 ZNF212 ZNF839 ZW10

Column: mmc2.xlsx-Table_S6-Unnamed_2
Genes (95): ABCB7 ACAD9 ADD1 ANXA4 APH1A ARHGAP17 BAZ1B BCLAF3 BTF3L4 BYSL CACUL1 CARS2 CCNT2 CDC42SE1 CEBPG CERK CHURC1 CNOT9 CPSF6 DDX27 EFCAB14 EFTUD2 EIF3F EXOC6 EXOC7 FASTKD4 FZD6 GARNL3 GSPT2 HNRNPR IARS2 IFT122 INO80 KCTD20 KCTD5 KHDC4 LCMT2 LEMD2 LONP1 MCRIP1 MCU MDM2 MED27 MLLT10 MTMR8 NAXD NCOA5 NOL6 NPLOC4 NUP54 NUP88 ORC1 PBRM1 PDSS2 PEX16 PHF10 PPIF RAB33B RAB9A RBBP5 RNF14 RPEL1 SERBP1 SLC25A6 SMARCD1 SNIP1 SNRPD3 SNUPN SNX17 SNX9 SPPL3 SS18 ST6GALNAC4 ST7L SUMF1 SYS1 TAF1D TASOR TBC1D20 TEAD4 TMEM250 TMTC3 TNRC6A TOR1B TRA2B TSC2 TYW5 UBP1 UBQLN4 UCK1 UTP14A WASL WDR20 WDR24 YKT6

Column: mmc2.xlsx-Table_S7-Unnamed_2
Genes (97): ALG10 ARFGAP2 ARMC8 ASH2L ATG16L2 BRD8 CAAP1 CAMLG CCT5 CDKAL1 CDKN2AIP CHMP1B CNOT10 COG5 COG6 COPG2 COPS4 CPNE1 CSNK1A1 CSNK1D CSNK2A1 CSTF1 DARS2 DDX51 DHX36 DNAJA3 DPAGT1 DUSP14 ECD EEFSEC EIF3I ELAVL1 ERCC3 ERGIC3 ERI1 ERP44 EXOC5 FAN1 FASTKD2 FIP1L1 GDI1 GET4 GPN1 HERPUD2 HGSNAT HIRA INTS10 INTS8 IST1 LAS1L LRWD1 LSM14A M6PR MACROH2A1 MAPK14 MAPK1IP1L MCMBP NCK1 NECAP1 NR2C1 NUP107 PEX13 PGAM5 PGS1 PMPCB PRMT9 RAB11A RAB5C RAF1 RANBP3 RBM22 RCC1L RHOA RNF4 RNF8 RRAGC SCYL3 SETD3 SLC30A6 SPG7 SPOP SPPL2A SRP68 ST7L STRAP TBP TMEM87B TRAPPC12 TRIM37 TUBGCP4 UBE3A UBP1 WDR45B YWHAB ZBTB26 ZMAT2 ZNF598

Column: mmc2.xlsx-Table_S8-Unnamed_2
Genes (96): ALG10 ANKRD13C ARHGAP17 ARMC8 ASH2L ATE1 ATG16L2 ATG4B ATXN1L BET1L CAAP1 CAMLG CDKAL1 CDKN2AIP CERS5 CHUK CNOT10 COG5 COPG2 COPS4 COQ5 CRK CSNK1A1 CSNK1D CSNK2A1 DCUN1D1 DNAJA3 DNAJC11 DUSP14 EEFSEC ERCC3 ERI1 FASTKD2 FASTKD3 FBXW2 GARRE1 GDI1 GPN1 GSPT2 HERPUD2 HIRA IARS2 INTS10 INTS8 IRF2 KIAA2013 M6PR MAPK1IP1L MAPKAPK5 MKLN1 MTMR1 MTPAP NCK1 NECAP1 NUP88 PANK2 PEX13 PLPBP RAB11A RAB5C RAB7A RAF1 RANBP3 RBBP5 RBM22 RCC1L RETREG3 RHOA RNF4 RPA1 RRAGA RRAGC SETD3 SLC35A5 SMNDC1 SMU1 SPPL2A ST7L STRAP TBP TERF2 TRIM37 UBAC2 UBE2A UBE2N UBP1 UBXN6 VPS26C VPS53 WDR45B XRN2 YWHAB ZBTB26 ZFAND3 ZMAT2 ZNF276

Column: mmc2.xlsx-Table_S9-Table_S9_Rankings_and_CVs_of_the_102_widely_used_HKGs_among_the_reliably_expressed_genes_based_on_the_stability
Genes (100): ALAS1 ALB ANKRD17 AP2M1 ARF1 ATP5MF B2M CDC40 CIAO2A COL1A2 CRELD2 CYCS DIMT1 DNAJC24 ECHS1 EEF1A1 EIF2B1 EIF3L EIF4A3 EPCAM FBXO38 FBXW2 GABARAPL2 GAPDH GPX1 GTF3A GUSB HEBP1 HMBS HPRT1 HSPA8 HTATSF1 IL6 LAMTOR5 LBR LDHA MB METAP1 MIF MON2 MRPL19 MRPS27 MRPS30 NDUFB1 NDUFB3 NDUFB4 NDUFB8 NDUFS3 NELFCD NONO OAZ1 P4HA1 PAK1IP1 PGAM1 PGK2 POLR2B POLR2H POMP PPIA PPIB PPP2CB PRDX1 PSMC1 RBX1 RNASEK RPL13 RPL19 RPL22 RPL27A RPL30 RPL31 RPL32 RPL37 RPL4 RPL5 RPL6 RPL8 RPL9 RPLP0 RPS10 RPS17 RPS23 RPS29 RPS6 RPS7 SCD SDHA SLC25A3 SOD1 TBP TFRC TMEM11 TMEM50A TUBB UBE2A UBE2D2 VIM VMA12 YWHAG YWHAZ
